Paper: PMC8108609
Source: Rummagene, which extracts columns of genes from supplementary tables. Genes are given as human symbols even where the study used another organism, and not in the table's order.

Column: v1.xml-Table_1-Unnamed_2
Genes (5): C6, C2, C4A, C3, C5
